Paper: PMC6814535 (part 1 of 3)
Source: Rummagene, which extracts columns of genes from supplementary tables. Genes are given as human symbols even where the study used another organism, and not in the table's order.

Column: NIHMS1531389-supplement-dataset_6.xlsx-Sheet1-Supplementary_Table_6_List_of_primers_used_for_RT-qPCR_analyses_related_to_Figs_3d_5c_and_5l-o
Caption: EXPRESS One-Step Superscript Universal qRT-PCR Kit (Thermo) and gene-specific TaqMan Expression Assay Probes (Thermo) (**Supplementary Table 6**)
Genes (15): EXO1 IFI44L IFIT1 LIG1 MLH1 MLH3 MSH2 MSH3 MSH6 MX1 PCNA PMS1 PMS2 POLD1 RPA1

Column: NIHMS1531389-supplement-dataset_2.xlsx-Validation_siRNA_Sequences-Unnamed_3
Caption: DNA MMR siRNA and then infected with WT PR8 for 24 h (Fig. 5i, **Supplementary Table 4**)
Genes (96): ABCG2 ACP2 ACTL6B ADAMTS1 ADGRB2 APH1B AQP2 CAMP CCNA2 CDH5 CDK12 CDK9 CDKL4 CHDH CHRM5 CHRNG CNP CYB5R2 DNAI1 DNAJB8 DOK1 EPHX2 ETFB FCAR FUBP1 GDPD2 GPI GPR146 GPR27 HEXB KAT8 KCNG4 KCNIP3 KCNN4 KCTD4 KLK14 LDHAL6A LONP1 MAOB MSH6 MTCH2 NDUFS8 NF1 NIPA2 NRCAM PARP2 PCDHA7 PCMT1 POLR2C POLR2E PPIAL4A PPIE PPIL3 PPM1G PPP2R2B PRKACG PSMA2 PSMA5 PTGS2 RAB30 RAB5A RAB6A RAB8A RBM7 RIPK1 RORB RRM1 S100A6 SENP1 SIRT2 SLC22A17 SLC25A22 SLC25A33 SMARCAL1 SNRNP70 SNRPD3 SPINK1 SPP1 SPRR2G SPTAN1 TCF7 TCP1 TMX1 TRIP12 TRIP4 TRPC7 TRPV4 TTC3 TTLL4 TUBA1B UBL5 UGT1A10 VHLL ZBTB2 ZFYVE19 ZNF501

Column: nihms-1531389.nxml--Gene_Symbol
Caption: and validation screens, with only minor effects on virus replication levels and cell viability (**Table 1**)  Genes required for H441 cell survival after influenza virus infection.The 15 genes that significantly decreased H441 cell survival in both the primary siRNA screen and the validation screen, with only minor effects on viral replication levels and cell viability. aAverage log10 z-scores for each gene in the primary siRNA screen (n=4 samples per gene per screen replicate). bP-values (unpaired two-tailed t tests) for two new siRNAs targeting each gene in the validation screen (n=4 samples per siRNA). cAverage fold change in IAV-Luc replication in the viral replication counter-screen when the indicated gene was targeted by two separate siRNAs (n=3 samples per siRNA). dTotal cell number for each gene when targeted by siRNA compared to the overall median cell number for all genes on the same 384-well plate in the primary siRNA screen (n=4 samples per gene)CHRM5CDK12FUBP1GPIGPR146KCNN4MSH6POLR2CPOLR2EPPIAL4APPP2R2BPSMA2PSMA5RAB6ATCP1
Genes (15): CDK12 CHRM5 FUBP1 GPI GPR146 KCNN4 MSH6 POLR2C POLR2E PPIAL4A PPP2R2B PSMA2 PSMA5 RAB6A TCP1

Column: NIHMS1531389-supplement-Dataset_1.xlsx-Plates_1_and_28-Unnamed_1
Caption: than 1.0 or less than −1.0 in both replicates of the screen (Fig. 2b–c, **Supplementary Table 1**)
Genes (323): AAK1 ABL1 ABL2 ACVR1 ACVR1B ACVR2A ACVRL1 ADCK2 ADCK5 ADK AK1 AK2 AK3 AK5 AK7 AKAP12 AKAP14 AKAP7 AKAP8 AKAP8L AKT1 AKT2 AKT3 ALK ALPK2 ALPK3 AMHR2 ANKK1 ARAF ASB10 ATR AURKAIP1 AURKB AURKC AXL BCKDK BLK BMP2K BMPR1A BMPR2 BMX BRAF BTK BUB1 BUB1B CALM1 CALM2 CALM3 CAMK1 CAMK1D CAMK1G CAMK2A CAMK2B CAMK2D CAMK2G CAMK4 CAMKK1 CAMKK2 CASK CDC42BPA CDC42BPB CDC42BPG CDC42SE2 CDC7 CDK10 CDK11A CDK12 CDK13 CDK15 CDK2 CDK20 CDK3 CDK4 CDK5 CDK6 CDK7 CDK8 CDK9 CDKL1 CDKL2 CDKL3 CDKL4 CDKL5 CERK CERT1 CHEK1 CHEK2 CHKA CHKB CHUK CIB4 CILK1 CIT CKB CKM CKMT2 CLK1 CLK2 CLK3 CLK4 CNKSR1 COASY COQ8B CRIM1 CSF1R CSK CSNK1A1 CSNK1A1L CSNK1D CSNK1E CSNK1G1 CSNK1G2 CSNK1G3 CSNK2A1 CSNK2A2 DAPK1 DAPK2 DAPK3 DCK DDR1 DDR2 DGKA DGKB DGKD DGKE DGKG DGKH DGKI DGKK DGKQ DGKZ DGUOK DMPK DOK1 DTYMK DYRK1A DYRK1B DYRK2 DYRK3 DYRK4 EEF2K EGFR EIF2AK1 EIF2AK3 EIF2AK4 EPHA1 EPHA2 EPHA3 EPHA4 EPHA5 EPHA7 EPHA8 EPHB1 EPHB2 EPHB3 EPHB4 EPHB6 ERBB2 ERBB3 ERBB4 ERN1 ERN2 ETNK1 ETNK2 FASTK FCSK FER FES FGFR1 FGFR2 FGFR3 FGFR4 FGFRL1 FGR FLT1 FLT3 FLT4 FN3K FN3KRP FRK FYN GALK1 GALK2 GCK GCKR GK GK2 GLYCTK GNE GRIP2 GRK1 GRK2 GRK3 GRK4 GRK5 GRK6 GRK7 GSK3A GSK3B GUK1 HASPIN HCK HGS HIPK1 HIPK2 HIPK3 HIPK4 HK1 HK2 HK3 HUNK IFNA1 IGF1R IKBKB IKBKE IKBKG ILK INSR INSRR IP6K1 IP6K2 IP6K3 IPMK IPPK IRAK1 IRAK2 IRAK3 IRAK4 ITK ITPK1 ITPKA ITPKB ITPKC JAK1 JAK2 JAK3 KHK KIT KSR2 LAMTOR3 LATS1 LATS2 LCK LIMK1 LIMK2 LMTK2 LMTK3 LRRK1 LRRK2 LTK LY6G5B LYN MADD MAGI1 MAGI3 MAK MAP2K5 MAP3K1 MAP3K10 MAP3K11 MAP3K12 MAP3K13 MAP3K5 MAP3K7 MAP3K8 MAP3K9 MAP4K1 MAPK1 MAPK10 MAPK11 MAPK12 MAPK13 MAPK14 MAPK15 MAPK3 MAPK4 MAPK6 MAPK7 MAPK8 MAPK9 MAPKAPK2 MAPKAPK3 MAPKAPK5 MARK1 MARK2 MARK4 MAST1 MAST2 MAST3 MAST4 MASTL MATK MELK MERTK MET MFHAS1 MINK1 MKNK1 MKNK2 MOS MPP1 MPP2 MPP3 MPP4 MPP7 MRC2 MST1R MTOR MUSK MVK MYLK MYLK2 NMRK2 NUAK1 PALM2AKAP2 PALS1 SHPK STK26 STRADB TAB2 TNK2 TSSK4 UHMK1

Column: NIHMS1531389-supplement-Dataset_1.xlsx-Plates_2_and_29-Unnamed_1
Caption: than 1.0 or less than −1.0 in both replicates of the screen (Fig. 2b–c, **Supplementary Table 1**)
Genes (339): ACKR3 ACKR5 ADCYAP1R1 ADGRB1 ADGRB2 ADGRB3 ADGRE1 ADGRE2 ADGRE3 ADGRL4 ADORA1 ADORA2A ADORA2B ADRA1A ADRA1B ADRA1D ADRA2A ADRA2B ADRA2C ADRB1 ADRB2 ADRB3 AGTR1 AGTR2 APLNR AURKA AVPR1A AVPR1B AVPR2 BDKRB1 BDKRB2 BRS3 BRSK2 C3AR1 C5AR1 CALCR CALCRL CASR CAVIN3 CCKAR CCKBR CCR1 CCR2 CCR3 CCR4 CCR5 CCR6 CCR7 CCR8 CCR9 CCRL2 CDK14 CDK16 CDK17 CDK18 CELSR1 CELSR2 CELSR3 CHRM1 CHRM2 CHRM3 CHRM4 CHRM5 CMKLR1 CMPK1 CNR1 CNR2 CRHR1 CRHR2 CX3CR1 CXCR3 CXCR4 CXCR5 CXCR6 CYSLTR1 CYSLTR2 DRD1 DRD2 DRD3 DRD4 DRD5 DSTYK EDNRA EDNRB EIF2AK2 F2R F2RL1 F2RL2 F2RL3 FPR1 FPR2 FPR3 GPR183 IFNA1 LPAR2 LPAR3 MAP3K20 NAGK NEK1 NEK11 NEK3 NEK4 NEK5 NEK7 NEK8 NLK NME1 NME2 NME3 NME4 NME5 NME6 NME7 NME8 NME9 NRBP1 NRGN NTRK1 NTRK2 NTRK3 NUAK2 OSR1 PACSIN1 PACSIN2 PACSIN3 PAK1 PAK4 PAK5 PAK6 PANK1 PANK2 PANK3 PANK4 PAPSS1 PAPSS2 PASK PBK PCM1 PDGFRA PDGFRB PDGFRL PDK1 PDK2 PDK3 PDK4 PDPK1 PDXK PFKL PFKM PFKP PGK1 PGK2 PHKG1 PHKG2 PI4K2A PI4K2B PI4KA PI4KB PICK1 PIK3AP1 PIK3C2A PIK3C2B PIK3C2G PIK3C3 PIK3CA PIK3CB PIK3CD PIK3CG PIK3R3 PIK3R4 PIM1 PIM2 PIM3 PINK1 PIP4K2A PIP4K2B PIP4K2C PIP5K1A PIP5K1B PIP5K1C PIP5KL1 PKLR PKM PKMYT1 PKN3 PLK1 PLK2 PLK3 PLK4 PLXNA1 PLXNA2 PLXNA3 PLXNB2 PLXNB3 PLXNC1 PLXND1 PMVK PNCK PNKP PRKAA1 PRKAA2 PRKACA PRKACB PRKACG PRKCA PRKCB PRKCD PRKCSH PRKD1 PRKD2 PRKD3 PRKDC PRKG1 PRKG2 PRKX PRP4K PRPS1 PRPS1L1 PRPS2 PRPSAP1 PSKH1 PSKH2 PTK2 PTK2B PTK6 PTK7 PXK RAF1 RBKS RET RFK RIOK1 RIOK2 RIOK3 RIPK1 RIPK2 RIPK3 RIPK4 RNASEL ROCK1 ROCK2 ROR1 ROR2 ROS1 RYK S1PR2 S1PR3 S1PR4 S1PR5 SBK1 SCGB2A1 SCYL1 SCYL3 SGK1 SGK2 SGK3 SIK2 SKAP1 SKP2 SLK SNRK SNX16 SPHK1 SPHK2 SRC SRMS SRPK1 SRPK2 SRPK3 STK11 STK11IP STK16 STK17A STK17B STK24 STK3 STK32A STK32B STK32C STK33 STK35 STK36 STK38 STK38L STK39 STK4 STYK1 SYK TBK1 TEC TEK TESK1 TESK2 TEX14 TGFBR1 TIE1 TK1 TK2 TLK1 TLK2 TNK1 TNNI3K TPK1 TRAF3IP3 TRIB1 TRIB2 TRIB3 TRRAP TSKS TSSK2 TSSK3 TSSK6 TTBK1 TTC33 TTK TWF1 TWF2 TXK TYK2 TYRO3 UCK1 UCK2 UCKL1 ULK1 ULK2 VRK1 VRK2 VRK3 WEE1 WHR1 WNK1 WNK2 WNK3 WNK4 XYLB YES1 ZAP70 ZC3HC1 ZMYND8

Column: NIHMS1531389-supplement-Dataset_1.xlsx-Plates_3_and_30-Unnamed_1
Caption: than 1.0 or less than −1.0 in both replicates of the screen (Fig. 2b–c, **Supplementary Table 1**)
Genes (343): ABHD4 ABHD5 ACE ACE2 ACR ACY3 ADAM10 ADAM11 ADAM12 ADAM15 ADAM17 ADAM18 ADAM19 ADAM2 ADAM20 ADAM21 ADAM22 ADAM23 ADAM28 ADAM29 ADAM30 ADAM32 ADAM33 ADAM7 ADAM8 ADAM9 ADAMDEC1 ADAMTS1 ADAMTS10 ADAMTS12 ADAMTS13 ADAMTS14 ADAMTS15 ADAMTS16 ADAMTS17 ADAMTS18 ADAMTS19 ADAMTS2 ADAMTS20 ADAMTS3 ADAMTS4 ADAMTS5 ADAMTS6 ADAMTS7 ADAMTS8 ADAMTS9 ADGRA1 ADGRA2 ADGRA3 ADGRD1 ADGRD2 ADGRF1 ADGRF3 ADGRF4 ADGRF5 ADGRG1 ADGRG2 ADGRG3 ADGRG4 ADGRG5 ADGRG6 ADGRG7 ADGRL1 ADGRL2 ADGRL3 AEBP1 AFG3L2 AGA ANPEP APEH AR ASRGL1 ASTL AZU1 BACE1 BACE2 BAP1 BLMH C1RL C5AR2 CAPN1 CAPN10 CAPN11 CAPN12 CCR10 CFB CMKLR2 CNP CRCP CXCR2 ERAP1 ESR2 FFAR1 FFAR2 FFAR3 FFAR4 GABBR1 GABBR2 GALR1 GALR2 GALR3 GCGR GDE1 GDPD2 GDPD5 GHRHR GHSR GIPR GLP1R GNRHR GPBAR1 GPER1 GPR107 GPR108 GPR119 GPR12 GPR132 GPR135 GPR139 GPR141 GPR142 GPR146 GPR148 GPR15 GPR150 GPR151 GPR152 GPR156 GPR157 GPR17 GPR171 GPR173 GPR174 GPR18 GPR19 GPR20 GPR22 GPR25 GPR26 GPR27 GPR3 GPR31 GPR32 GPR34 GPR35 GPR37 GPR37L1 GPR39 GPR4 GPR42 GPR45 GPR50 GPR55 GPR6 GPR61 GPR62 GPR63 GPR65 GPR68 GPR82 GPR83 GPR84 GPR85 GPR87 GPR88 GPRC5B GPRC5C GPRC6A GRM1 GRM2 GRM3 GRM4 GRM5 GRM6 GRM7 GRM8 GRPR HCAR1 HCAR2 HCRTR1 HCRTR2 HRH1 HRH2 HRH3 HRH4 HTR1A HTR1B HTR1D HTR1E HTR1F HTR2A HTR2B HTR2C HTR4 HTR5A HTR6 HTR7 IFNA1 KISS1R LPAR4 LPAR5 LPAR6 LTB4R LTB4R2 MAS1 MAS1L MC1R MC2R MC3R MC4R MC5R MCHR1 MCHR2 MLNR MRGPRD MRGPRF MRGPRX1 MRGPRX2 MRGPRX3 MRGPRX4 MTNR1A MTNR1B NMBR NMUR1 NMUR2 NPBWR1 NPBWR2 NPFFR1 NPFFR2 NPSR1 NPY1R NPY2R NPY5R NR2C1 NR2E3 NTSR1 NTSR2 OPN1LW OPN1SW OPN3 OPN4 OPN5 OPRD1 OPRK1 OPRL1 OPRM1 OXER1 OXGR1 OXTR P2RY1 P2RY10 P2RY12 P2RY13 P2RY14 P2RY2 P2RY4 P2RY6 P2RY8 PAQR7 PAQR8 PDE10A PDE11A PDE1A PDE1B PDE1C PDE2A PDE3A PDE3B PDE4A PDE4B PDE4C PDE4D PDE5A PDE6A PDE6B PDE6C PDE6D PDE6G PDE6H PDE7A PDE7B PDE8A PDE8B PDE9A PGR PPARD PPARG PRLHR PROKR1 PROKR2 PTAFR PTGDR PTGDR2 PTGER1 PTGER2 PTGER3 PTGER4 PTGFR PTGIR PTH1R PTH2R QRFPR RARA RARB RARG RGR RHO RORA RRH RXFP3 RXFP4 RXRB SCTR SMO SMPD1 SMPDL3A SMPDL3B SSTR1 SSTR2 SSTR3 SSTR4 SSTR5 SUCNR1 TAAR1 TAAR2 TAAR6 TAAR8 TAAR9 TACR1 TACR2 TACR3 TBXA2R TDP1 THRA TRHR UTS2R VIPR1 VIPR2 VN1R1 VN1R2 VN1R4 XCR1 XPR1

Column: NIHMS1531389-supplement-Dataset_1.xlsx-Plates_4_and_31-Unnamed_1
Caption: than 1.0 or less than −1.0 in both replicates of the screen (Fig. 2b–c, **Supplementary Table 1**)
Genes (326): ASIC1 ASIC2 ASIC3 ASIC4 ASIC5 ATP1A2 ATP1A3 ATP1A4 ATP2A1 ATP5F1B ATP6V1B1 ATP6V1B2 CACNA1A CACNA1B CACNA1C CACNA1D CACNA1E CACNA1F CAPN15 CAPN2 CAPN3 CAPN7 CAPN9 CAPNS1 CARD16 CASP1 CASP10 CASP14 CASP2 CASP3 CASP5 CASP6 CASP7 CASP8 CASP9 CELA1 CELA2A CELA2B CELA3A CELA3B CFLAR CLPP CMA1 CNDP1 CNDP2 CORIN CPA1 CPA2 CPA3 CPA4 CPA5 CPA6 CPB1 CPB2 CPD CPE CPM CPN1 CPO CPQ CPVL CPXM1 CPXM2 CPZ CRADD CTRB1 CTRC CTRL CTSA CTSB CTSC CTSD CTSE CTSF CTSG CTSH CTSK CTSL CTSO CTSS CTSV CTSW CTSZ DDI1 DDI2 DPEP1 DPEP2 DPP3 DPP4 DPP7 DPP8 DPP9 ECE1 ECE2 ECEL1 ELANE ENPEP ERAP2 F10 F11 F2 F7 F8 F9 FAP FOLH1 FURIN GGH GGT5 GGT7 GZMA GZMB GZMH GZMK GZMM HGF HM13 HP HPR HTRA1 HTRA2 HTRA3 IDE IFNA1 IMMP2L KEL KLK1 KLK10 KLK11 KLK12 KLK13 KLK14 KLK15 KLK2 KLK3 KLK4 KLK5 KLK6 KLK7 KLK8 KLK9 KLKB1 LAP3 LGMN LMLN LNPEP LONP1 MASP1 MASP2 MBTPS1 MBTPS2 MEP1A MEP1B MEST METAP1 METAP1D METAP2 MIPEP MME MMEL1 MMP1 MMP10 MMP14 MMP16 MMP17 MMP19 MMP2 MMP20 MMP25 MMP27 MMP3 MMP9 MST1 NAALAD2 NAALADL1 NAPSA NLN NPEPL1 NPEPPS OSGEP OSGEPL1 OVCH1 OVCH2 PAMR1 PAPPA PAPPA2 PARL PCSK1 PCSK2 PCSK4 PCSK5 PCSK6 PCSK7 PCSK9 PEPD PGA5 PGC PGPEP1 PHEX PITRM1 PLAT PLAU PRCP PREP PROZ PRSS1 PRSS12 PRSS16 PRSS2 PRSS21 PRSS22 PRSS23 PRSS27 PRSS3 PRSS33 PRSS38 PRSS48 PRSS50 PRSS55 PRSS8 PRTN3 PSEN1 PSEN2 PSMA1 PSMA2 PSMA3 PSMA4 PSMA5 PSMA6 PSMA7 PSMB1 PSMB10 PSMB2 PSMB3 PSMB4 PSMB5 PSMB6 PSMB7 PSMB8 PSMB9 RCE1 RELN REN RNPEPL1 SCPEP1 SEC11A SENP1 SENP2 SENP3 SENP5 SHH SPG7 SPPL2A SPPL2B SPPL2C ST14 TF THOP1 TLL2 TMPRSS11D TMPRSS11E TMPRSS15 TMPRSS2 TMPRSS3 TMPRSS4 TMPRSS6 TMPRSS7 TMPRSS9 TP53RK TPP1 TPP2 TPSB2 TPSD1 TPSG1 TRHDE TYSND1 UBAC2 UCHL1 UCHL3 UCHL5 USP1 USP10 USP11 USP12 USP13 USP14 USP15 USP16 USP18 USP19 USP2 USP20 USP21 USP22 USP25 USP26 USP27X USP28 USP29 USP3 USP30 USP31 USP32 USP33 USP34 USP35 USP36 USP37 USP38 USP4 USP40 USP42 USP44 USP46 USP47 USP48 USP5 USP51 USP7 USP8 USP9X USP9Y XPNPEP1 XPNPEP2 YME1L1 ZMPSTE24

Column: NIHMS1531389-supplement-Dataset_1.xlsx-Plates_5_and_32-Unnamed_1
Caption: than 1.0 or less than −1.0 in both replicates of the screen (Fig. 2b–c, **Supplementary Table 1**)
Genes (352): ABCA1 ABCA10 ABCA12 ABCA13 ABCA2 ABCA3 ABCA4 ABCA5 ABCA6 ABCA7 ABCA8 ABCA9 ABCB1 ABCB10 ABCB11 ABCB4 ABCB5 ABCB6 ABCB7 ABCB8 ABCB9 ABCC1 ABCC10 ABCC11 ABCC12 ABCC2 ABCC3 ABCC4 ABCC5 ABCC6 ABCC8 ABCC9 ABCD1 ABCD2 ABCD3 ABCD4 ABCF1 ABCF2 ABCF3 ABCG1 ABCG2 ABCG4 ABCG5 ABCG8 AP1S1 AP3S1 AP4S1 APOA1 APOA2 APOA4 APOA5 APOB APOC1 APOC3 APOD APOE APOF APOH APOL3 APOL4 APOL5 APOL6 AQP1 AQP10 AQP2 AQP3 AQP4 AQP5 AQP6 AQP7 AQP8 AQP9 ARL6IP5 ASCC1 ATP10A ATP10D ATP11A ATP11B ATP11C ATP12A ATP13A2 ATP13A5 ATP1A1 ATP1B1 ATP1B2 ATP1B3 ATP1B4 ATP2A2 ATP2A3 ATP2B1 ATP2C1 ATP4B ATP5F1C ATP5MC1 ATP5MC3 ATP5PF ATP6V0A1 ATP6V0A2 ATP6V0A4 ATP6V0C ATP6V0E1 ATP6V1A ATP6V1C1 ATP6V1F ATP6V1G2 ATP6V1G3 ATP6V1H ATP7B ATP8A2 ATP8B3 ATP8B4 ATP9A ATP9B BEST1 BEST2 BEST3 BEST4 CACNA1G CACNA1H CACNA1I CACNA1S CACNA2D1 CACNA2D2 CACNA2D3 CACNA2D4 CACNB1 CACNB2 CACNB3 CACNB4 CACNG2 CACNG3 CACNG4 CACNG5 CACNG7 CACNG8 CATSPER1 CATSPER2 CATSPER3 CATSPER4 CFTR CHRNA10 CHRNA2 CHRNA3 CHRNA4 CHRNA6 CHRNB1 CHRNE CHRNG CLCA1 CLCA2 CLCA4 CLCN1 CLCN2 CLCN3 CLCN4 CLCN5 CLCN6 CLCN7 CLCNKA CLCNKB CLIC1 CLIC2 CLIC3 CLIC4 CLIC5 CLIC6 CLNS1A CLTA CLTB CNGA3 CNGA4 CNGB1 FXYD1 FXYD6 FXYD7 GABRA4 GABRA6 GABRB2 GABRB3 GABRD GABRE GABRP GABRQ GABRR1 GABRR2 GABRR3 GET3 GLRA1 GLRA2 GLRA3 GLRB GRIA1 GRID1 GRID2 GRIK2 GRIK3 GRIN2A GRIN2B GRIN2C HCN1 HCN2 HCN3 HCN4 HTR3A HTR3B HTR3C HTR3D HTR3E IFNA1 ITPR1 ITPR2 ITPR3 KCNA1 KCNA10 KCNA2 KCNA3 KCNA4 KCNA5 KCNA6 KCNA7 KCNAB1 KCNAB2 KCNAB3 KCNB1 KCNB2 KCNC1 KCNC2 KCNC3 KCNC4 KCND1 KCND2 KCND3 KCNE1 KCNE2 KCNE3 KCNF1 KCNG1 KCNG2 KCNG3 KCNG4 KCNH1 KCNH2 KCNH3 KCNH4 KCNH5 KCNH6 KCNH7 KCNH8 KCNJ1 KCNJ10 KCNJ11 KCNJ12 KCNJ13 KCNJ14 KCNJ15 KCNJ16 KCNJ2 KCNJ3 KCNJ4 KCNJ5 KCNJ6 KCNJ8 KCNJ9 KCNK1 KCNK10 KCNK12 KCNK13 KCNK15 KCNK16 KCNK17 KCNK18 KCNK2 KCNK3 KCNK4 KCNK5 KCNK6 KCNK7 KCNK9 KCNMA1 KCNMB1 KCNMB2 KCNMB3 KCNMB4 KCNN1 KCNN2 KCNN3 KCNN4 KCNQ1 KCNQ2 KCNQ3 KCNQ4 KCNQ5 KCNT1 KCNT2 KCNV1 KCNV2 MCOLN1 MCOLN2 MCOLN3 NALCN P2RX1 P2RX2 P2RX3 P2RX4 P2RX5 P2RX6 P2RX7 PKD2 PKD2L1 PKD2L2 PKDREJ RYR1 RYR2 RYR3 SCN10A SCN11A SCN1A SCN1B SCN2A SCN2B SCN3A SCN3B SCN4A SCN5A SCN7A SCN8A SCN9A SCNN1A SCNN1B SCNN1D SCNN1G TPCN1 TPCN2 TRPA1 TRPC1 TRPC3 TRPC4 TRPC5 TRPC6 TRPC7 TRPM1 TRPM3 TRPM5 TRPV1 TRPV2 TRPV3 TRPV4 TRPV5 TRPV6 VDAC1 VDAC2 VDAC3

Column: NIHMS1531389-supplement-Dataset_1.xlsx-Plates_6_and_33-Unnamed_1
Caption: than 1.0 or less than −1.0 in both replicates of the screen (Fig. 2b–c, **Supplementary Table 1**)
Genes (333): ACP1 ACP2 ACP3 ACP4 ACP5 ACP6 ACYP2 ADGRV1 ALPG ALPI ALPL ALPP ANP32A BPIFA1 BPNT1 CDC14A CDC14B CDC25A CDC25B CDC25C CDKN3 CIB2 CIB3 CLTC COPB1 COX11 CTDP1 CTDSP1 CUTC DDI2 DOLPP1 DUSP1 DUSP10 DUSP12 DUSP16 DUSP18 DUSP19 DUSP21 DUSP22 DUSP23 DUSP29 DUSP3 DUSP4 DUSP5 DUSP6 DUSP9 ENTPD1 ENTPD2 ENTPD3 ENTPD4 ENTPD8 EPM2A FBP1 FBP2 FLVCR1 FOLR2 FREM3 FXYD2 GGA1 GGA2 GGA3 HDLBP IFNA1 IPO13 IPO4 MCFD2 MIP MRS2 NGB NUP107 NUP155 NUP62 NUP98 OCA2 PEX3 PRAF2 RANBP9 RBP3 RHAG RHBG RHCE RHCG RHD SAA1 SAA4 SEC14L3 SFXN1 SFXN4 SLC10A1 SLC10A2 SLC10A3 SLC10A4 SLC10A5 SLC11A1 SLC11A2 SLC12A1 SLC12A2 SLC12A3 SLC12A4 SLC12A5 SLC12A6 SLC12A7 SLC12A8 SLC12A9 SLC13A1 SLC13A2 SLC13A3 SLC13A4 SLC13A5 SLC14A1 SLC14A2 SLC15A1 SLC15A2 SLC15A3 SLC15A4 SLC16A1 SLC16A10 SLC16A11 SLC16A13 SLC16A14 SLC16A2 SLC16A3 SLC16A4 SLC16A5 SLC16A6 SLC16A7 SLC16A8 SLC16A9 SLC17A1 SLC17A2 SLC17A3 SLC17A4 SLC17A5 SLC17A6 SLC17A7 SLC17A8 SLC18A1 SLC18A2 SLC18A3 SLC19A1 SLC19A2 SLC19A3 SLC1A1 SLC1A2 SLC1A3 SLC1A4 SLC1A5 SLC1A6 SLC1A7 SLC20A1 SLC22A1 SLC22A11 SLC22A12 SLC22A13 SLC22A14 SLC22A15 SLC22A16 SLC22A2 SLC22A3 SLC22A4 SLC22A5 SLC22A6 SLC22A7 SLC22A8 SLC22A9 SLC23A1 SLC23A2 SLC23A3 SLC24A1 SLC24A2 SLC24A3 SLC24A4 SLC24A5 SLC25A15 SLC25A17 SLC25A3 SLC25A5 SLC26A1 SLC26A2 SLC26A3 SLC26A4 SLC26A5 SLC26A6 SLC26A7 SLC26A8 SLC26A9 SLC28A1 SLC28A2 SLC28A3 SLC29A1 SLC29A2 SLC29A3 SLC29A4 SLC2A1 SLC2A10 SLC2A11 SLC2A12 SLC2A13 SLC2A14 SLC2A2 SLC2A3 SLC2A4 SLC2A5 SLC2A6 SLC2A7 SLC2A8 SLC2A9 SLC30A1 SLC30A2 SLC30A3 SLC30A4 SLC30A5 SLC30A7 SLC30A8 SLC31A1 SLC31A2 SLC33A1 SLC34A1 SLC34A2 SLC35A1 SLC35A2 SLC35A3 SLC35B2 SLC35D2 SLC35H1 SLC37A1 SLC37A2 SLC37A3 SLC37A4 SLC39A1 SLC39A2 SLC39A3 SLC39A4 SLC39A6 SLC39A7 SLC39A8 SLC4A1 SLC4A10 SLC4A11 SLC4A1AP SLC4A2 SLC4A3 SLC4A4 SLC4A5 SLC4A7 SLC4A8 SLC4A9 SLC5A1 SLC5A10 SLC5A11 SLC5A12 SLC5A2 SLC5A3 SLC5A4 SLC5A5 SLC5A6 SLC5A7 SLC5A8 SLC5A9 SLC67A1 SLC6A1 SLC6A11 SLC6A12 SLC6A13 SLC6A14 SLC6A15 SLC6A16 SLC6A17 SLC6A18 SLC6A19 SLC6A2 SLC6A20 SLC6A3 SLC6A4 SLC6A5 SLC6A6 SLC6A7 SLC6A8 SLC6A9 SLC71A1 SLC75A1 SLC7A1 SLC7A10 SLC7A11 SLC7A13 SLC7A2 SLC7A3 SLC7A4 SLC7A5 SLC7A6 SLC7A7 SLC7A8 SLC7A9 SLC8A1 SLC8A2 SLC8A3 SLC8B1 SLC9A1 SLC9A2 SLC9A3 SLC9A4 SLC9A5 SLC9A6 SLC9A7 SLC9A8 SLC9A9 SLCO1A2 SLCO1B1 SLCO1B3 SLCO1C1 SLCO2A1 SLCO2B1 SLCO3A1 SLCO4A1 SLCO4C1 SLCO5A1 SLCO6A1 SORL1 SPNS1 SYPL1 TAP1 TAP2 TCIRG1 TCOF1 TIMM8A TIMM8B TM9SF1 TM9SF2 TM9SF3 TM9SF4 TMED4 TNPO3 TOM1

Column: NIHMS1531389-supplement-Dataset_1.xlsx-Plates_7_and_34-Unnamed_1
Caption: than 1.0 or less than −1.0 in both replicates of the screen (Fig. 2b–c, **Supplementary Table 1**)
Genes (340): AASS ACAD8 ACAD9 ACADL ACADM ACADS ACADSB ACADVL ADH1A ADH1C ADH4 ADH6 ADHFE1 AIFM2 AKR1C1 AKR1C2 AKR1C3 AKR1C4 AKR1C8 AKR1D1 ALDH1A1 ALDH1A2 ALDH1A3 ALDH1B1 ALDH1L1 ALDH1L2 ALDH2 ALDH3A1 ALDH3A2 ALDH3B1 ALDH3B2 ALDH4A1 ALDH5A1 ALDH6A1 ALDH7A1 ALDH8A1 ALDH9A1 ALOX12 ALOX15 ALOX15B ALOX5 AMT BCKDHA BCKDHB BCO1 BCO2 BDH2 CBR1 CBR3 CBR4 CDO1 CDYL CHDH COQ6 CRYZ CYP11A1 CYP11B1 CYP11B2 CYP17A1 CYP19A1 CYP1A1 CYP1A2 CYP1B1 CYP20A1 CYP24A1 CYP26A1 CYP26B1 CYP26C1 CYP27A1 CYP27B1 CYP2A13 CYP2A6 CYP2A7 CYP2B6 CYP2C18 CYP2C19 CYP2C8 CYP2C9 CYP2D6 CYP2E1 CYP2F1 CYP2J2 CYP2R1 CYP2S1 CYP2U1 CYP2W1 CYP39A1 CYP3A4 CYP3A43 CYP3A5 CYP3A7 CYP46A1 CYP4A11 CYP4B1 CYP4F11 CYP4F12 CYP4F2 CYP4F3 CYP4F8 CYP4V2 CYP4X1 CYP4Z1 DCXR DHDH DHODH DHRS1 DHRS2 DHRS3 DHRS4 DHRS7 DHRSX DHTKD1 DLD DMGDH DPYD EHHADH FASN G6PC1 G6PC2 G6PC3 G6PD GLDC GLUD1 GLUD2 GPD1 GPD1L GPD2 H6PD HADHA HAO1 HAO2 HIBADH HINT1 HSD17B1 HSD17B12 HSD17B14 HSD17B3 HSD17B6 HSDL2 IDH1 IDH2 IDH3A IDH3B IDH3G IFNA1 ILKAP IMPA1 IMPA2 IMPDH1 IMPDH2 INPP1 INPP5A INPP5B INPP5D INPP5E INPP5F INPP5J INPPL1 ITPA IVD KDSR LDHA LDHAL6A LDHAL6B LDHB LDHC LDHD LHPP MDH1 MDH1B MDH2 ME2 ME3 MFN1 MFN2 MINPP1 MIOX MTM1 MTMR1 MTMR12 MTMR2 MTMR3 MTMR4 MTMR6 MTMR7 MTMR8 MTMR9 NAP1L4 NARF NDUFB1 NDUFS2 NDUFS3 NDUFS7 NDUFV2 NNT NT5C2 NT5E NUDT14 NUDT3 NUDT4 NUDT5 NUDT6 OCRL OGDH OGDHL PDHA1 PDHA2 PDHB PDP1 PDP2 PDPR PDXP PFKFB1 PFKFB2 PFKFB3 PFKFB4 PGD PHGDH PLPP1 PLPP2 PLPP3 PLPP4 PLPPR2 PPA2 PPM1A PPM1B PPM1D PPM1E PPM1F PPM1G PPM1L PPP1CA PPP1CB PPP1CC PPP1R12A PPP1R12B PPP1R12C PPP1R14A PPP1R14B PPP1R14C PPP1R14D PPP1R16A PPP1R16B PPP1R1A PPP1R1B PPP1R2 PPP1R3A PPP1R3B PPP1R3C PPP1R3D PPP1R3F PPP1R7 PPP2R1A PPP2R1B PPP2R2A PPP2R2B PPP2R2C PPP2R2D PPP2R3A PPP2R3B PPP2R5A PPP2R5B PPP2R5C PPP2R5D PPP2R5E PPP3CB PPP3CC PPP3R2 PPP4R1 PPP5C PPP6R1 PPTC7 PSPH PTEN PTGR2 PTGR3 PTP4A1 PTP4A2 PTP4A3 PTPA PTPDC1 PTPMT1 PTPN1 PTPN11 PTPN12 PTPN13 PTPN14 PTPN18 PTPN2 PTPN21 PTPN22 PTPN23 PTPN3 PTPN5 PTPN6 PTPN7 PTPN9 PTPRA PTPRC PTPRD PTPRE PTPRF PTPRG PTPRH PTPRJ PTPRK PTPRN2 PTPRS PTPRT PTPRU PTPRZ1 PUDP RDH10 RDH12 RDH8 RNGTT RTN4IP1 SARDH SBF1 SCP2 SDHA SDHB SDHC SDR16C5 SDR9C7 SGPP1 SPR SRD5A1 SRD5A2 SSH1 SSH2 SSH3 STYXL1 SYNJ1 SYNJ2 TNS3 TPTE TPTE2 UGDH WWOX

Column: NIHMS1531389-supplement-Dataset_1.xlsx-Plates_8_and_35-Unnamed_1
Caption: than 1.0 or less than −1.0 in both replicates of the screen (Fig. 2b–c, **Supplementary Table 1**)
Genes (346): ACVR1C ACVR2B ADIPOR1 ADIPOR2 AGER AHR AMIGO3 ANK1 ANTXR1 ANTXR2 AP1G1 AP1G2 AP2A1 AP2A2 ASGR1 ASGR2 BAIAP2 BMPR1B BOC CASKIN1 CAV2 CD163 CD163L1 CD1E CD2 CD200R1 CD200R1L CD247 CD302 CD33 CD36 CD3D CD47 CD48 CD5 CD5L CD8A CD8B CD93 CHRFAM7A CHRNA1 CHRNA5 CHRNA7 CHRNA9 CHRNB2 CHRNB3 CHRNB4 CHRND CLEC4C CLEC5A CNTFR CNTNAP1 CNTNAP2 CNTNAP3 CRB1 CRB2 CRLF1 CRLF2 CSF2RA CSF2RB CSF3R CUBN CUL5 CXADR CYP51A1 CYP7A1 CYP7B1 CYP8B1 DAG1 DBH DCC DERL1 DLG1 DLG3 DLG4 DLGAP1 DLGAP2 DMBT1 EBI3 ENG EPOR EPS8 EPS8L2 FCAR FCGR1A FCGR2A FCGR2B FCGR3A FCRL3 FCRLA FMO1 FMO2 FMO3 FMO4 FMO5 FOLR1 FOLR3 GAB1 GABRA1 GABRA2 GABRA3 GABRA5 GABRB1 GABRG1 GABRG2 GABRG3 GHR GPR101 GPR155 GPR161 GPR21 GPR52 GRB10 GRIA2 GRIA3 GRIA4 GRIK1 GRIK4 GRIK5 GRIN1 GRIN2D GRIN3A GRIN3B GRINA GTF3C2 HAVCR1 HGD HMOX1 HMOX2 HPD HPN HYAL2 HYAL3 HYAL4 ICAM1 IFNA1 IFNAR1 IFNAR2 IFNGR1 IFNLR1 IGF2R IL10RA IL10RB IL11RA IL12RB1 IL12RB2 IL13RA1 IL13RA2 IL18R1 IL18RAP IL1R1 IL1R2 IL1RAP IL20RA IL21R IL22RA1 IL23R IL27RA IL2RA IL2RB IL2RG IL33R IL36R IL3RA IL4R IL5RA IL6R IL6ST IL9R IMPG1 ISLR ITGB1 ITGB2 ITGB8 JAG2 JMJD6 KDELR1 KDELR2 KIR2DL4 KIR3DL1 KIR3DL2 KLRC1 KLRC2 KLRC3 KLRC4 KLRD1 KLRF1 KLRG1 KMO KREMEN1 KREMEN2 LDLR LEPR LEPROT LGALS3BP LGR4 LGR6 LGTN LIFR LILRA4 LILRB1 LILRB2 LILRB3 LMBR1 LMBR1L LOXL4 LRP1 LRP10 LRP12 LRP1B LRP2 LRP3 LRP4 LRP5 LRP6 LRP8 LRRC4B LRRC4C LRRN2 LTBR LY75 MARCO MBOAT7 MCTS1 MED14 MED24 MMD MMD2 MOXD1 MPL MRC1 MS4A1 MS4A10 MS4A12 MS4A2 MS4A3 MS4A4A MS4A5 MS4A6A MS4A6E MS4A7 MS4A8 MSR1 MYOC NCK2 NCR1 NECTIN2 NECTIN4 NGFR NOTCH4 NPC1 NPTN NRP1 NRP2 NRXN2 NRXN3 OGFRL1 OLR1 OMD OMG OSCAR OSMR PAH PAM PAQR3 PAQR4 PAQR5 PAQR6 PAQR9 PEX5 PGLYRP1 PGLYRP2 PGLYRP3 PGLYRP4 PGRMC1 PGRMC2 PLA2R1 PLAUR PLOD1 PLOD2 PLOD3 PRLR PTPRM PTPRN PTPRO PTPRR PVR RAET1G RAMP1 RAMP2 RAMP3 RAPSN RHBDL1 RHBDL2 ROM1 RPE65 RTN4RL2 RXFP1 RXFP2 SCARB1 SCARB2 SCARF1 SCARF2 SELE SEZ6L2 SIGIRR SIGLEC11 SIGLEC6 SIGLEC7 SIGLEC8 SIGLECL1 SLAMF1 SLAMF7 SLC20A2 SLIT1 SORCS2 SORT1 SPRED1 SPRED2 SRI SSC4D TACSTD2 TAPBP TDO2 TFR2 TFRC TGFBR2 TGFBR3 TH THBD TLR10 TLR2 TLR5 TLR7 TLR8 TLR9 TMLHE TMPRSS5 TNFRSF10A TNFRSF10B TPH1 TPH2 TSPO TSPO2 TYR TYRP1
